Paper: PMC11953510
Gene lists read by software from the paper's tables and supplementary files (Rummagene). Names were converted to human gene symbols, whatever the organism studied; row order is not kept.

Column: 12672_2025_Article_2188.nxml-Table_1-Cytokines
Genes (16): CCL15, CCL20, CCL24, CKLF, CXCL10, CXCL17, CXCL5, IL10, IL17A, IL18, IL2, IL22, IL26, IL37, IL6, MIF
